Source: Rummagene, which extracts columns of genes from supplementary tables. Genes are given as human symbols even where the study used another organism, and not in the table's order.

Genes (30): HERC6, WARS1, ZC3HAV1, RNF149, MX1, MX2, RSAD2, PLAAT4, SAMD9L, ZNFX1, FGF2, DDX60, IFIH1, IFI44, ISG15, HERC5, RIGI, SAMD9, IFIT3, APOL6, HIP1R, PMAIP1, IFIT1, ZFP36L2, APOL2, PARP14, IFIT2, OASL, OAS2, ISG20
Column: ppat.1013856.s008.docx-0-Gene

Genes (29): PMAIP1, PARP14, ZFP36L2, IFIT2, HERC5, WARS1, ZNFX1, RSAD2, SAMD9, FGF2, DDX60, RNF149, ISG15, IFIT1, PLAAT4, ZC3HAV1, MX2, IFIH1, OAS2, APOL6, IFI44, ISG20, OASL, APOL2, HERC6, RIGI, IFIT3, HIP1R, MX1
Column: ppat.1013856.s009.xlsx-Tabelle1-Gene_name; ppat.1013856.s009.xlsx-Tabelle1-Gene_stable_ID

Genes (1468): BOLA3, COL6A1, CNOT4, COA7, MEGF6, GNA13, CXCL8, BRD10, H2BC8, ISLR, PDZD11, SSH3, SLC37A4, CAPNS1, DHRS4L2, RNF130, OLFML2A, ARRDC4, C6orf141, TNFSF12, GSTM1, MCM2, LGMN, FBXL8, TXNDC5, SMIM3, DAD1, CIMAP1B, DAPK2, SLC10A6, GGT5, ISG20, RSU1, MAML1, CCNT1, CD83, MYL6, TXNIP, P3H3, ALDH4A1, ZIC1, NME1, MGARP, KLHL9, NAMPT, TMEM45A, SNIP1, CD99, HACL1, POLR1C, WDR18, SPATA20, COL5A3, ADAM17, REV3L, FBXO2, IFIT2, ZFPL1, CPQ, ACTA2, FZD7, ZNF548, CPEB4, ITGB1BP1, TBCC, EID3, MEIS3, CKB, IFI27L2, ARL2, IL1B, SMARCD3, CD302, HPS1, ZNF615, TENT5A, LSG1, H2AC8, PIR, GNRH1, SLC67A1, GAMT, IFIT1B, GDF5, S100A6, TRAPPC9, ACADVL, SNRK, SMCR8, ZNF331, ATP13A3, ZNF3, DCN, STARD10, NUDT16L1, SOD1, BRD4, FIBP, ZBTB43, HLA-C, PITPNM2, ARL5B, EBP, OLFM2, OAS2, OTUD3, CCNL1, CROT, NQO1, ZFP36L2, SOCS3, NAALADL1, MFHAS1, KBTBD8, PRADC1, ZBTB6, BAZ2B, APRT, SHMT2, RNASE4, BSG, TENT4A, COL6A2, AMMECR1L, IFITM2, IKZF5, MITF, PODN, MIEF1, KANK1, ACSF2, SLC71A1, ARHGEF3, SIRT1, TNFRSF10B, TLE3, PHGDH, RRAS, HGF, C1orf52, STX8, TSPO, EIF4A1, FEM1B, TP53INP1, KANSL1, SPSB1, KDM6A, BST1, LIF, CD81, CD82, KRT38, PRKCSH, PPIB, H2BC11, AGO2, ABHD17B, H4C14, ETS1, LEMD3, SLC33A2, TAF1D, ABHD17C, ELL, TSLIG2, SLC9D1, ZNF275, NUDT14, ATOSA, GGCX, GMPPA, ACADS, NPR3, EIF4EBP3, S100A11, FAM229B, NBDY, FEM1A, SMAD7, SAMTOR, ANG, KLHL24, SIAE, CCS, LOXL4, RARRES2, CYB5D2, PTGS2, NUFIP2, ZNF263, SMO, GDF11, NAA80, COL4A2, SOS2, ZNF473, GLIPR1, H3C10, RAC3, SLC38A10, OTULIN, COL5A1, BBLN, NR0B1, PILRB, RIMOC1, AARD, ZNF304, NAXE, TM4SF1, DGCR6L, YBX1, SLC25A23, PIK3R1, ZCCHC3, JMY, DCP1A, ZNF189, POM121, FANCL, BTG2, CRLF1, TSEN15, LSMEM1, GSTZ1, SMYD2, PKDCC, PXMP2, BRK1, STAM, AKR1A1, PLAC9, ZNF211, PFKL, TMEM176B, DNPH1, CYB5R3, PPP2R1B, ASL, PIN4, FCGRT, IPMK, ASB7, PAFAH1B3, VGLL4, ARRDC3, FN1, PLGRKT, AFF4, ZNF398, ECH1, PPIC, SERF2, PLTP, MARCHF2, PRR3, FAIM2, ADAMTS1, FBXO28, CEBPB, TBX4, P4HA2, AACS, FLRT3, GPAA1, MIF4GD, ZSCAN25, MAGED2, ITGB1, CLEC3B, PFN1, L1CAM, SHF, COX7A1, CSF1, PIGT, BBC3, TIGD5, H4C5, NUP58, SENP5, HSPG2, ALDH18A1, ARL4C, ZNF557, SWI5, MPV17, ZNF12, INSYN2A, SERPINB2, PURB, ATOH8, PSAP, DECR1, PHPT1, PPP4R3A, PTN, NUDT18, CBY1, SELENBP1, H2BC12, DAP, ALDH3B1, OBI1, ACAT2, SMN1, CEP350, TECR, TRIM11, FADS2, RUNX1T1, CGREF1, SP140L, NEK10, RBAK, SPEN, MT1X, RREB1, LY6E, PCBD1, IFNGR1, KDM1B, FDXR, TMEM54, ZNF844, OCEL1, PBXIP1, GNPTG, ITGB5, RSPO3, HFE, PRKAR1B, PRDX2, FBXO30, VIM, SURF2, HACL2, ANXA5, MFAP5, TSC22D2, CCDC61, BIRC3, USP36, GLCCI1, SLC35G2, PLD6, EPC1, FAM114A1, MED17, QSOX1, CYB5R2, IGFBP4, S100A3, GPC3, RSBN1, TMOD1, ATOX1, RAB33A, SLC6A15, ETNK2, LAMA4, STC1, ELOB, FILIP1L, AKAP8, FUCA1, ATP5MC1, PTRH1, ARID5B, HYOU1, TUSC3, IGFBP7, NME5, SOCS1, CNN1, ZNF629, FGD4, PAXBP1, QPCTL, RASA2, ACOX2, YIF1A, LGALS3BP, RNF111, ID3, ERCC2, TMEM219, NAAA, FN3K, RNF169, ICAM1, SPOCK1, DDX28, KCNE4, MAFG, NDUFA3, PTGFRN, TMEM230, SMG8, QPCT, P3H1, PPM1M, TRAF6, GDNF, LYSMD1, ELF4, SEC23A, FBLN7, FAF2, APP, ZFP36L1, TMEM14C, LRRC58, TSPAN6, SMNDC1, PFKFB3, C3orf52, RND3, STX3, PHF13, SLC19A2, TIMM23B, ABHD14A, ARID3A, HSPB1, FEZ1, ATF3, FOXF1, HIPK1, HOXA7, C5orf22, PLIN2, ZNF436, ERN1, NDUFA13, DCUN1D2, GSTA4, TBX3, ZNF654, TRIB1, GAS6, RRAD, DNASE1L1, HIVEP2, PHC2, GCAT, AP3S1, PLBD2, MED9, MOCS3, CD36, ETHE1, GTF2B, FOXK1, ZNF267, STK32B, LAMB2, ZNF667, MCEE, DDI2, ZNF212, RNF38, SOCS7, ZNF567, FASTKD3, NAV2, KBTBD2, ZNF24, OSR2, SLC22A17, PLOD1, REEP2, ADGRB2, CCNJ, HLA-DMA, NTRK2, FTL, IFIT1, CEBPZOS, RPP14, SLC2A3, NDUFAF3, BABAM2, SLC39A3, BACC1, ADAMTSL4, AAMDC, GSTM3, EPC2, OLFML1, RNF4, TMEM218, H4C8, ZSWIM6, ACSS2, TNFAIP6, CMPK2, CNTNAP1, SRGN, PRDX1, CZIB, APLP1, MSRA, LIMS2, SLC35D1, NES, ZDHHC12, P4HA3, ZSCAN29, GLIPR2, BMF, PTGIR, TGFBI, ZNF207, PPP1R3B, TNRC6A, ZNF229, SLC39A4, TMEM35B, GAS1, MYL9, SETD2, JMJD6, NOTCH3, FAHD2B, COL15A1, TMEM141, COMT, RBFA, DHCR7, ASB5, PSAT1, SPRY2, APOL1, RSRC2, EFHD1, SERINC2, SLC4A7, EEFSEC, CTSF, MCL1, FSD1, HSD11B1L, FNBP4, CYB5R1, ZMIZ1, SEPTIN6, LAMTOR2, NYAP1, ZNF776, HDDC3, CEND1, ZCCHC14, PELI1, GPX7, E2F6, TOE1, ZNF677, SLC25A36, LBH, H2BC4, MGST3, MIEN1, RBM24, UCHL1, DEPP1, FHIP2A, SRR, FARP1, SUSD1, OASL, POLE4, YIF1B, ITM2C, HMGXB3, HTRA3, CISH, ESYT1, NPAS1, BCL7A, ANAPC16, GNAI2, EEF1AKMT1, RLF, VCPKMT, SNCG, SRPX, YIPF3, ATXN7L3B, ERF, ETV3, SNCAIP, YPEL2, CDH13, PRAF2, CMC4, HLA-B, PIH1D1, FAS, TCFL5, SCAF4, IRX2, GCDH, P4HA1, SDF2L1, SHISA4, PIKFYVE, PARP3, KLF5, SLC25A42, ZNF251, RBMS1, NUDT1, ANKRD12, PPDPF, GSTP1, MAPK6, PGLS, NFKBIZ, IL6R, WEE1, MEF2D, RNF24, KIAA0232, TMEM176A, TBCB, NAA25, ZNF507, CEMIP2, GOSR1, CCDC71L, TLCD1, ZNF721, MED28, OST4, NTM, ITGA3, FAM167B, ZNF597, SERTAD2, HSPBAP1, SLC4A3, SESN2, JTB, UCHL3, CIB1, TDG, MAN2B2, SLC27A1, DACT1, VAMP5, H2BC21, RDH5, CSTPP1, SH3RF1, WFDC1, HSP90B1, STK17B, PIGV, RMND5A, ZNF84, C11orf96, MEA1, THY1, USP12, RPN2, RAB15, COPS9, NFKBIA, HMG20B, XAF1, EMC10, CTF1, TMSB10, MIDN, KIF2A, EP300, CENPC, QDPR, NKTR, TCEA2, TXLNG, EPB41L4A, HTRA1, FGF7, SERPINE2, VPS35L, CXCL2, PDIA3, ZNF707, SLC35H1, CEBPZ, MEGF8, MAB21L1, PSG5, SND1, RTN2, ALPL, FBXL14, LHPP, SPATA13, JUP, POLR3GL, LOC102724560, SRSF3, SVBP, TBX15, ODR4, TAFA5, DUSP16, GALK1, CDK2AP2, TNFRSF11B, SMIM11, ANXA6, PODNL1, CDKN1B, CYBA, ELL2, CYP4V2, GAL3ST4, ZNF274, ZNF746, PDCD1LG2, PCDH18, CTSD, NAA38, LEPROT, EPHB2, SLIT3, HRH1, MASP1, HEPH, SUMF2, TMED3, CD320, CRYL1, MACROD1, PRP4K, PPP1R15B, PARVA, BRWD1, NUP50, ZNF791, F10, KCTD10, CDK12, SOX4, PTGDS, CRELD2, KIAA0753, PSMB10, WAPL, SLC38A2, VCAN, AHCTF1, HSPA2, PLEKHF1, MT2A, CCNT2, NXPH4, IER5L, ZNF292, FNIP1, USPL1, NAGA, RNF44, FKBP9, RBP4, TPM1, UTP18, LOX, H4C15, PC, VIT, RCN3, DBNL, PLP2, EIF1AD, LYNX1, COL1A1, TFAM, FDPS, FNDC10, FKBP11, METRN, MRC2, C21orf91, DNAJC10, H1-0, HOXA9, RNPEP, TNXB, GTF2H5, PEPD, ARSD, FBXW7, MORN2, RSAD2, POLR2L, FJX1, SMAD6, LRIG2, FNIP2, CLEC11A, GGNBP2, ITM2B, OBSL1, SLC22A4, RABEPK, PORCN, HBP1, ANKRD33B, CNFN, ZNF256, DYRK2, STK35, CCN5, H3C6, LFNG, COL4A1, KTI12, PMF1, ATP6V1C1, RGPD8, AREG, PRDX5, STX5, ZNF324, FRS2, CCL3L3, IKBIP, TBC1D22A, ALDH16A1, DECR2, TTC3, SLC30A1, ZNF394, MVB12A, GLB1L, CNTN3, NAA16, TSLIG1, DCAKD, KLHL21, PLK2, DNAJC2, KMT2E, ZNF317, CEP85L, FTSJ1, B4GALT5, PSORS1C1, FLNA, ISOC2, BGN, GON7, BLOC1S1, LTBP3, RAI2, DBF4, ACOT13, RABGGTA, PPP1R15A, POM121C, SALL1, FOXQ1, RGS2, P4HB, CLIC3, CARD16, MOXD1, ABL2, FGF1, ZNF627, CXCL5, PCK2, ITGA1, DYRK1A, AP1AR, ZNF200, SMN2, AKR7A2, LDOC1, THNSL2, DCP2, C1RL, PMVK, HMGA2, ZNF14, LATS2, CAPG, TKFC, CPEB2, CTSZ, FBLN5, TRMT13, NDRG3, UBE2D4, GAPVD1, HINT2, GSTT2B, LRRC23, MELTF, EIF4EBP1, NUP62, MBIP, PID1, IRF4, ACTR1B, LAMP1, JADE2, DDX39B, OGT, PYCARD, ZNF764, EXOC8, SLC25A25, ZNF134, AHDC1, NUCB1, ZNF281, ERG28, TMEM80, FKBP7, CDC37L1, POSTN, SIX4, ALDH1L2, SOCS6, ZNF740, TRAM2, ZNF675, ITGAV, STX17, ENTPD7, VARS1, ISL1, ZNF224, TLR4, MAPK3, GSTM2, CALU, PPM1D, FBXO32, YIPF2, PHF3, TMEM109, TMEM70, TPM2, NIPA1, PRPF3, SCAF8, GSE1, LTBP4, MMAB, TAX1BP3, COTL1, PPAN, MICOS13, SS18L1, TEF, GSDMB, FUOM, BCL9L, TRIOBP, ICAM3, EPHA2, PRMT2, RBM33, UGGT1, ZNF92, TNFAIP3, ADM, STXBP2, SPOPL, CENPA, MOSPD3, CCNI, NICOL1, THUMPD1, BCAT2, PSG4, ALX1, HERC5, ITPKB, PIGZ, SURF1, NR1D1, NUPR1, LOC102723553, NDUFAF8, PPP1R14A, PTBP2, B2M, IRF9, MTF1, ZNF354C, MTG1, CAVIN3, ALDH7A1, COPZ2, TRIM23, PLCD1, HSPA14, PCOLCE, CD79B, ZNHIT2, PER1, RRN3, SETD1B, MXD1, ITIH5, ALKBH1, ZFHX4, MTSS1, NAF1, ZNF644, ICE1, MIDEAS, MBTD1, LAGE3, SLC16A4, MANF, RC3H1, ZNF408, AGA, HACD1, PATL1, ZDHHC24, CCDC159, ZNF669, PIM3, MAP3K7CL, TGM2, TM7SF2, SON, CBL, DNAJC4, ERAP1, KAT7, ZNF254, PDIA6, VCF2, NPTXR, CD7, RAD54L2, ATXN7, DCAF5, TYMP, CTSB, OAS1, CYB561D2, TRAPPC1, MATR3, KDM3A, PHLPP2, TEX10, BTD, ZNF34, LDB1, LGALS1, NR1D2, RNASET2, H1-2, TAGLN, ASMTL, DBI, DHRS4, NIPAL4, COMP, MAP3K8, ZNF337, IRS2, ALDOC, B4GALT2, KDELR2, RCN1, GPX4, P2RY11, PIGK, TMED9, HMGCL, PSG2, CFL1, MFAP4, PRELP, ZNF140, SIM1, DDX20, TMEM132A, IL1RN, GDF15, MGST2, ADAM15, PPP1R13L, UBOX5, ASS1, FBLN2, SLC44A2, LTBP2, GRPEL2, GCH1, WDR43, FAH, SRPX2, SLC25A11, OSR1, CHD1, NFE2L2, FKBP10, CLDN15, IMPDH1, ZNF7, ZFX, GAA, SULF2, DDX3Y, ARL3, ZNF35, SEZ6L2, HK2, CYGB, NME4, SPR, SLC3A2, LRRC8A, VKORC1, HDAC6, ENC1, GALNT16, GCHFR, PRCP, CIART, SMOC2, PRPF39, YBEY, H6PD, FABP3, PDIA4, SPATA2, LCAT, UQCR11, PCBP3, DFFB, ATP6V1B2, PALM, MX1, LAPTM4B, SCPEP1, CDC50B, UXS1, GSN, SETD5, SNRNP25, TEX261, ISYNA1, GNAS, FXYD1, FTH1, SLC40A1, EPHX1, DDIT3, MYSM1, BCAM, DPP4, SYN1, S100A13, ZNF416, PRPF38B, SLC25A1, URB2, SNRPN, TBX5, CRELD1, NFAT5, APLP2, EGFL7, HDLBP, DAB2, ETFB, SLC41A3, RABAC1, MT1E, GPX3, BTN2A1, NUDT4B, PDCD7, MED11, NMB, MNT, TMEM14A, KDM6B, PHF12, PFN2, ABI3BP, SKA2, SSC5D, BNC2, UTP25, DCXR, SLC25A51, FKBP2, KLF3, ADAMTSL5, TCN2, PHLDA1, PIGX, SLC48A1, CHKA, SMIM19, IFITM3, PLAGL2, ATRAID, RAC2, ASPH, TRAPPC6A, COG6, TNFRSF10D, FAM228B, DYNLT2B, C3orf38, HSD17B7, CMYA5, CDKN2AIP, TIPARP, HLA-DPB1, ZNF574, UHRF2, SLC38A11, PYCR1, JOSD2, PLOD3, MFGE8, CBS, NANS, CXCL3, AP1G2, OLFML3, G6PD, PTMS, HLA-A, CREG1, ADISSP, ABHD14B, ADA2, ZNF426, ATP6AP2, RNMT, WHAMM, ZNF439, NRP2, APOE, COL18A1, SEL1L3, RIGI, CCDC167, ACVR2A, LARP4, SUMF1, MAGED1, GLT8D2, ADIRF, SH3BGRL3, DICER1, IRGQ, ARK2N, SOWAHC, MPI, DDX55, ADM2, KLF9, SEMA4C, CERCAM, PRSS3, MGST1, E2F3, TMEM14B, NAA15, SDE2, FUZ, ID2, CWC22, SMPD1, CRY2, NUP153, ADI1, FAM234A, BCL2A1, AXIN2, C1orf122, APOBEC3C, GLDN, JMJD1C, COIL, PSME1, METTL26, THEM6, TENT4B, P3H4, PRICKLE2, SIK1, SPARC, CPSF7, YOD1, KDELR3, LRPAP1, ZNF79, ANKRD1, SIK2, MICU3, S100A10, ALDH6A1, IFI44L, CIPC, MIER3, HSPB6, RHOU, TRMT11, POLR2F, REXO1, MPND, DKK3, PITPNM1, TET3, KRT7, EMP3, NUDT2, CD274, MXRA5, PRSS23, OTUD1, ECI1, EAF1, BCOR, GLG1, ZNF227, PLD3, CFD, COL1A2, CKLF, ROMO1, KCNG1, KAT6A, FKBP8, ZNF614, ZNF432, CWC25, CIB2, SAMD14, VCPIP1, ARRB2, APOD, PCGF1, ELP6, ZNF136, GFUS, FBXO33, SRXN1, ECM1, GHDC, ATP5MF, YRDC, JMJD8, SLC17A9, RBM39, SERTAD3, SH3BGRL, TRAPPC13, AGRN, CREBRF, SLC6A9, ZNF350, MAFF, CALR, DHRS1, AEN, EFEMP1, SUSD6, ADAM9, ZFAND5, GM2A, AKAP8L, TALDO1, APPBP2, BPHL, GREM2, COL8A2, PPIF, ECHS1, NDUFB2, OS9, RNF138, ATP6V0E2, TMEM205, HLA-DPA1, RPP38, APMAP, EDN1, LTBP1, IGF2, ITGBL1, FOXJ3, TPGS2, C22orf39, LARP4B, CBLL1, CNPY4, TSPAN2, STS, IFIT3, DDX47, POLR1F, SYNPO2, LRIG3, MED26, SRSF4, APCDD1, IL11RA, G6PC3, FKBP1A, RHOD, TRIM63, GEM, ARHGAP20, METTL16, EFEMP2, ZCCHC8, CREBZF, LYPD3, CNPY3, PER2, MVD, CETN2, LOXL2, HOXA13, ZCCHC2, TPI1, KDM7A, MAP1LC3A, MAN2A2, SRM, LAMTOR4, PRDM1, VCAM1, PRNP, SFRP2, FRAT2, SREK1, XTBD1, GSTM4, LYRM1, NMRK1, PPTC7, SLC50A1, CLASRP, ALDH2, RNF217, ECM2, PYROXD2, SHC3, SNX22, NAA60, EPS8L2, CD151, C1orf53, G0S2
Column: ppat.1013856.s010.xlsx-Tabelle1-Gene

Genes (1468): RLF, ADI1, ISLR, YIPF2, MFHAS1, SAMD14, PXMP2, TRIM11, MAN2A2, NTRK2, ZNF548, FSD1, P4HB, COL5A1, PDCD1LG2, DYRK2, SLIT3, GNRH1, CREG1, KLF9, PPP1R15A, TLR4, RTN2, HSPBAP1, SESN2, SEZ6L2, PDZD11, GGT5, MGST2, TPM2, DDIT3, MEGF8, ABHD17B, ADAMTSL4, MIEN1, PLBD2, TMEM141, GRPEL2, ETFB, PARVA, LARP4, CCDC167, ID2, HDLBP, GPAA1, FUZ, PTN, G6PC3, KLF3, AHCTF1, AMMECR1L, FNIP2, ZNF324, MANF, ZNF263, APOL1, IFI44L, DCP1A, IGFBP7, CYB5D2, CREBZF, DEPP1, TRIB1, SLC22A17, MICOS13, FABP3, PODNL1, SLC25A11, ECM1, QDPR, OLFML1, GSTM2, ASS1, TGM2, FUOM, H2BC12, POLE4, PRPF3, HSPB1, ATXN7, CPQ, SRSF4, PER1, RAI2, FDPS, HK2, ATOX1, SRPX, HSPA2, S100A3, FAM167B, SMNDC1, XTBD1, FBXL14, EPS8L2, SYNPO2, CHD1, THY1, PLCD1, CWC22, RNPEP, NICOL1, ACSS2, WEE1, JMY, FKBP2, MORN2, SNRK, HLA-A, PRDX2, ADGRB2, OGT, SERINC2, H2BC8, NFKBIA, SPEN, STARD10, ADAMTSL5, SLC35D1, TIGD5, CIMAP1B, NUP153, DNPH1, DCAF5, SETD5, JTB, ZNF211, H2BC11, CFL1, STS, IGF2, ABHD17C, MCM2, SPATA13, CBY1, USPL1, H1-2, CNPY3, ZFHX4, NKTR, SUSD6, ZNF669, TMEM14A, SLC38A10, CXCL3, TMEM109, PITPNM2, DCXR, YPEL2, CDH13, DAP, SMG8, PPP1R15B, PDCD7, IL6R, OSR1, STX5, CPEB2, RPN2, ALPL, POM121C, NAA25, ZNF675, RUNX1T1, RBM33, NAV2, TM7SF2, TMEM35B, SLC17A9, GSDMB, C1orf53, ARL2, MPV17, CIB1, H2BC4, PLD3, ETNK2, PSG5, PHF3, VCF2, TET3, ZNF426, VAMP5, ZDHHC24, SRSF3, CTSB, LAGE3, MXRA5, SLC37A4, SLC22A4, CALU, KDM7A, LEMD3, ZSCAN29, TIPARP, ARHGEF3, FHIP2A, GNAS, ADM2, NOTCH3, ATOSA, DDX47, LOX, SLC38A2, ERAP1, GEM, UQCR11, PC, URB2, BSG, YBEY, UGGT1, HACL2, PSORS1C1, FAS, PRPF38B, MFAP5, CBS, B4GALT5, RCN3, KIAA0232, NDUFA3, REEP2, GDNF, BST1, PRNP, TMEM80, S100A6, OBI1, MASP1, CMYA5, TNFRSF10D, KDM3A, VARS1, TCEA2, SPATA2, SRR, SEPTIN6, CPEB4, CERCAM, NIPAL4, RSRC2, ALDH16A1, SRM, HSPB6, NR1D1, TAFA5, SLC19A2, PRCP, RARRES2, ENC1, ZNF416, ZFX, FAM229B, TYMP, NAAA, TBX3, CD302, PIN4, MYL6, FANCL, MEGF6, ZNF304, SVBP, MFAP4, RNF130, RAC2, SIAE, CCL3L1, ACTR1B, LY6E, TAX1BP3, KIF2A, TAF1D, ASMTL, B4GALT2, SOS2, THEM6, COTL1, TDG, ASB5, H4C8, LDOC1, MT1X, MFGE8, NDUFA13, ARK2N, SLC33A2, ZMIZ1, MCL1, MXD1, P2RY11, TSEN15, ZNF350, PFKFB3, HSPA14, VIM, NDRG3, ACAT2, ZNF92, TXLNG, ALDH18A1, VIT, GTF2B, FJX1, CCN5, ZNF629, SEC23A, KDM1B, RGS2, PAXBP1, HLA-DMA, MRC2, SREK1, RAB15, SERPINE2, ZNF677, TM4SF1, RBMS1, TENT4B, UHRF2, CD320, EPC2, ABHD14B, LEPROT, PODN, KANSL1, CEP85L, DCUN1D2, TMEM70, MICU3, E2F6, SPOCK1, CD79B, PORCN, SUSD1, BBC3, GAL3ST4, TBCC, BACC1, CDK2AP2, FBXO28, ZCCHC14, ZNF764, LAMTOR2, PIR, C11orf96, IRX2, SIK2, SLC2A3, SMN1, RNF169, CYB5R1, BRWD1, H4C5, ZFP36L2, ARSD, KRT38, ATXN7L3B, DAD1, PRMT2, AAMDC, PRDX5, SDE2, EEFSEC, BGN, EPHB2, WFDC1, TMED9, SERPINB2, IFITM2, EIF1AD, CIPC, ERCC2, RPP14, DDX55, IRF9, FARP1, P3H1, VCPIP1, APCDD1, POLR1C, HPS1, NDUFB2, TNRC6A, SMOC2, SPRY2, ZNF654, ZNHIT2, ACVR2A, UCHL1, P3H3, SLC10A6, AP1G2, SYN1, FBXL8, CDC37L1, IFI27L2, APPBP2, PPP4R3A, NUPR1, EID3, XAF1, THNSL2, NAXE, SMIM11, MMAB, ZSCAN25, FBLN5, UTP18, ZNF189, CRELD2, SEMA4C, GNPTG, NUP58, EDN1, BOLA3, DBI, ARL3, SIX4, SLC25A36, CTSZ, AEN, ZNF707, GPX7, CETN2, KLHL21, PTMS, GLIPR1, CEND1, ITIH5, STAM, TNFAIP6, SPSB1, HACL1, UTP25, MOSPD3, P4HA2, PCOLCE, SLC16A4, HMGXB3, HEPH, JOSD2, TRMT13, PFN2, DDX3Y, NUDT16L1, GCHFR, PPIC, OTUD3, NR1D2, HIPK1, PILRB, MAP3K8, YIF1B, ZFPL1, MOXD1, ZNF140, SCPEP1, STX8, ALX1, ISL1, FN1, PIGT, SMAD6, RSU1, LTBP2, LGMN, PHF13, NR0B1, PLEKHF1, CRYL1, ZNF134, SLC50A1, NUFIP2, COL4A2, SFRP2, PPP2R1B, SSC5D, APLP2, MEA1, BTG2, SLC38A11, CLEC11A, SLC35G2, SLC30A1, DYRK1A, CYB561D2, CRLF1, SMIM3, PDIA6, FOXF1, FOXQ1, PLIN2, TMEM176B, TMED3, SLC25A23, ZNF229, RABEPK, EIF4EBP1, SDF2L1, IRGQ, ZNF281, OAS1, VGLL4, LRRC8A, ISOC2, ITM2C, FGD4, LARP4B, CIB2, SNRNP25, PLOD3, UBOX5, BRD4, LRPAP1, ECH1, ANKRD33B, CYGB, H2BC21, PPIF, FILIP1L, SP140L, ATP6AP2, MCEE, AHDC1, LOC102724560, PTGFRN, RASA2, PMF1, ELP6, COPS9, PTBP2, DGCR6L, GCAT, MGST1, SHMT2, ARHGAP20, CSF1, RABAC1, MAGED2, PLD6, ITGB5, GAA, DHCR7, CAPNS1, RNASE4, SSH3, ACOT13, SUMF1, PSAT1, POSTN, SCAF8, GDF11, VKORC1, DUSP16, EMP3, ALDH6A1, ECM2, ENTPD7, PRSS23, VCPKMT, FDXR, SRXN1, MPI, PRELP, ZNF212, COIL, ZIC1, CLDN15, ADAM15, ADIRF, OASL, IER5L, OAS2, MED17, IFITM3, MED26, PPM1D, PRP4K, CREBRF, BBLN, NRP2, TNFRSF10B, SMO, ZNF14, TPGS2, LSMEM1, HMG20B, GPC3, GLDN, IFNGR1, JMJD8, TNFRSF11B, NME5, TRMT11, ARRB2, YOD1, DCN, RBP4, COL1A2, AGRN, POLR3GL, TMEM176A, APOD, H3C10, GAS1, DDX20, RRAD, NES, PTGIR, SNX22, LTBP4, ODR4, PHF12, C21orf91, PRKCSH, COPZ2, ZNF79, IRF4, BTN2A1, NQO1, FAHD2B, GNAI2, APOE, ITGBL1, SLC39A3, SLC6A9, SERTAD2, PPIB, SNIP1, DPP4, KAT7, NUCB1, COG6, PRDM1, TALDO1, ZNF24, INSYN2A, SLC40A1, CTF1, SHISA4, C1orf52, RCN1, FKBP7, GSTP1, PLTP, MYSM1, PIGV, TAGLN, MSRA, NUDT18, LRIG3, DHRS4L2, KRT7, MAGED1, PLAC9, TNXB, AKAP8L, PHC2, GLT8D2, ZNF740, ZCCHC2, ASPH, JUP, ANXA5, GDF5, IRS2, ZNF227, PHLPP2, MEIS3, TENT5A, RAC3, HINT2, OLFM2, DFFB, S100A11, TKFC, AACS, ZNF35, PTGS2, RNF4, TMEM14C, COL6A1, ICAM3, QPCTL, ZNF615, GLG1, GOSR1, GTF2H5, PID1, F10, C3orf52, FKBP11, RNASET2, ELL2, STX17, PHPT1, PTRH1, KLF5, BCL7A, CBLL1, EP300, ZNF473, ACADS, CXCL8, MT2A, ECI1, TRAPPC9, H6PD, DECR1, GPX3, FOXJ3, DHRS4, ZNF439, C1orf122, HSPG2, LSG1, PMVK, SLC39A4, EPHX1, CIART, NME4, KDELR2, PFKL, SH3RF1, POLR2L, MAN2B2, CNN1, WAPL, SENP5, SMCR8, FGF7, ZCCHC8, CEMIP2, PEPD, TECR, ARL5B, ZNF3, ZNF557, MED11, COL4A1, CEBPZOS, FKBP8, CLEC3B, PTGDS, NFKBIZ, PYROXD2, C1RL, ELF4, FAM114A1, FGF1, KIAA0753, CRELD1, NUP50, NDUFAF8, FBXO33, MBIP, LCAT, CCNL1, TRAPPC1, PLK2, G0S2, CDK12, PPP1R3B, PPM1M, COX7A1, USP36, TEF, ZNF721, ADAM9, RC3H1, COMT, PSAP, SS18L1, PIGK, PIM3, ZNF644, PALM, GON7, S100A10, HTRA3, CTSF, C5orf22, ZNF408, LAMA4, KAT6A, LBH, ZNF200, IFIT1, B2M, MIDEAS, CD36, LIF, PIGZ, CRY2, FXYD1, KDELR3, RGPD8, NAA60, SNCAIP, RNF138, TMSB10, PRKAR1B, ESYT1, ZNF84, IFIT3, TUSC3, FADS2, EPC1, SOCS1, LGALS1, CARD16, BPHL, SETD2, H3C6, HGF, GMPPA, AKAP8, CYB5R3, TMEM45A, REV3L, ATP5MC1, ARRDC3, ITM2B, UXS1, ZNF746, TBCB, GSTA4, CD151, CPSF7, FTSJ1, POM121, DYNLT2B, COMP, SMN2, H1-0, TXNDC5, ZNF136, CCDC159, CXCL5, SMYD2, PAFAH1B3, FNBP4, IFIT1B, PPDPF, CDC50B, TRAPPC6A, RND3, ERN1, HOXA9, MELTF, CNTNAP1, KTI12, OBSL1, RSPO3, SMAD7, CLASRP, CD7, CKB, ZNF34, PURB, SRPX2, EPHA2, CLIC3, FLNA, ZNF292, SURF2, DICER1, NUDT14, ZNF394, ALDH3B1, DAB2, CCDC71L, FCGRT, MAB21L1, ATP13A3, FASTKD3, LOXL4, UBE2D4, MX1, SLC25A51, ZSWIM6, DNAJC10, ARID3A, IGFBP4, RAD54L2, ZNF567, COL15A1, L1CAM, GPX4, FAM228B, RAB33A, ZNF844, TNFSF12, ZNF251, METTL16, TEX261, AXIN2, PCDH18, LRRC23, DKK3, GFUS, CCNJ, PCK2, APMAP, IL1B, ATF3, KDM6A, CISH, CCDC61, BIRC3, COL5A3, CNTN3, SLC41A3, GREM2, EBP, H4C15, NFE2L2, SLC35H1, TRIOBP, ERG28, PIGX, NFAT5, ZNF436, MTG1, SUMF2, KMT2E, GALK1, ADA2, PRSS3, RNF217, GGCX, PPTC7, ALDH4A1, DDX28, CXCL2, RSAD2, ACTA2, ZNF12, HOXA7, BCAM, MOCS3, GHDC, TENT4A, SALL1, RIMOC1, ZNF337, TRAM2, PRAF2, CBL, DBNL, MAML1, FBXO2, NPAS1, NME1, BABAM2, METRN, FOXK1, ZNF574, C6orf141, LHPP, MNT, ZFAND5, PPP1R14A, EIF4A1, FZD7, PCGF1, TSLIG2, NPR3, NMRK1, SOWAHC, SERTAD3, AP3S1, FRAT2, CNFN, AREG, TMEM54, HLA-DPA1, VCAM1, LTBP3, RNMT, PFN1, NAALADL1, IMPDH1, TRIM63, OST4, RNF38, TBX5, ANAPC16, GGNBP2, VPS35L, PSG2, WHAMM, SLC25A42, PYCR1, NUDT1, NAA15, PRDX1, ATP5MF, APP, HLA-B, ZNF776, NIPA1, AKR7A2, BMF, MIDN, NAMPT, RBFA, SLC9D1, DDX39B, CD83, FAM234A, LIMS2, ZBTB6, MAPK3, GNA13, SKA2, CD99, ZNF256, LAMB2, BAZ2B, SOX4, ALDH7A1, HYOU1, ELL, OSR2, CD81, ACSF2, PYCARD, SEL1L3, MITF, LYSMD1, MAFG, ZNF207, TLCD1, MEF2D, SLC3A2, FKBP1A, HRH1, PATL1, GM2A, AP1AR, ABI3BP, GSTZ1, MBTD1, REXO1, STXBP2, BCL9L, KBTBD2, IPMK, ALKBH1, SLC6A15, HSD11B1L, TGFBI, ARL4C, ADAMTS1, ITGAV, PDIA4, EPB41L4A, FKBP9, AFF4, NAA38, CGREF1, KANK1, TSC22D2, FAIM2, FBXO30, PRR3, RBM24, JADE2, PKDCC, ITGA1, STX3, ATP6V0E2, ITGB1BP1, FEZ1, TCN2, JMJD1C, DCAKD, NANS, TMEM219, TSPAN6, ROMO1, FNDC10, ZFP36L1, CZIB, KCNG1, LAMP1, CCNT1, PSG4, COL18A1, MED9, CYP4V2, CENPC, OCEL1, NYAP1, LOXL2, NDUFAF3, ZNF317, BNC2, KLHL9, SRGN, NXPH4, LOC102723553, ALDH1L2, CD274, SLC25A25, ANXA6, PITPNM1, CCNI, HDAC6, ZNF7, EIF4EBP3, FNIP1, MAP1LC3A, NUP62, YRDC, GDF15, NAGA, BCL2A1, NPTXR, KCTD10, SERF2, FKBP10, CMC4, PIH1D1, SOD1, ACOX2, EGFL7, HFE, TBX4, MVD, LAMTOR4, NAA80, PLGRKT, DECR2, CALR, ASB7, HOXA13, PHGDH, MTF1, ANG, SIRT1, ZNF254, CFD, NTM, SETD1B, GCH1, HSD17B7, RHOD, MPND, H2AC8, ATRAID, MARCHF2, JMJD6, PLP2, TMOD1, SLC4A7, DHRS1, ATOH8, RABGGTA, SIM1, SLC25A1, FAF2, FLRT3, TIMM23B, OLFML3, GSTM3, ISYNA1, ICAM1, CHKA, SELENBP1, PHLDA1, TRAF6, KBTBD8, ADAM17, RIGI, TCFL5, PRICKLE2, EMC10, ZNF224, SLC27A1, PELI1, ADM, LRIG2, ITGA3, TPI1, S100A13, ZNF432, SOCS3, PLOD1, PPP1R13L, LAPTM4B, SNCG, ETS1, NEK10, CDKN1B, HDDC3, STC1, MT1E, P4HA3, MATR3, WDR18, HMGCL, YIF1A, TPM1, FTL, MED28, SPATA20, SH3BGRL, KCNE4, RNF111, LYRM1, IL1RN, ATP6V1C1, APRT, FN3K, IKZF5, STK32B, CKLF, LDB1, ZNF597, COL6A2, SLC71A1, P4HA1, TEX10, GSTM1, ZNF627, P3H4, TRIM23, HLA-DPB1, COL1A1, FIBP, DNAJC4, FAH, ZNF791, ZNF398, LFNG, TNFAIP3, IFIT2, CYB5R2, LGALS3BP, SLC48A1, CAPG, FBXO32, ZNF275, ANKRD12, MACROD1, LYPD3, DAPK2, CD82, AARD, BCOR, ZNF507, TSLIG1, SIK1, MTSS1, RHOU, CTSD, CYBA, HACD1, RNF44, FRS2, EXOC8, UCHL3, TSPAN2, ZBTB43, CEBPZ, EFEMP1, MYL9, CENPA, TXNIP, TSPO, MAFF, FBLN2, LRRC58, ACADVL, LYNX1, SAMTOR, DBF4, CNPY4, NBDY, ARID5B, IKBIP, BCAT2, DNASE1L1, E2F3, PSME1, OLFML2A, AGO2, FEM1A, GLIPR2, CEBPB, LATS2, YIPF3, GAPVD1, NAF1, TFAM, NUDT2, DDI2, SOCS7, CCS, SURF1, TMEM132A, CSTPP1, QSOX1, PBXIP1, EFEMP2, HMGA2, HTRA1, PRADC1, RNF24, ZDHHC12, GALNT16, SCAF4, DNAJC2, ZNF354C, PRPF39, IL11RA, SLC4A3, PGLS, TBX15, ISG20, PSMB10, ABHD14A, HIVEP2, OS9, PCBP3, LTBP1, SH3BGRL3, SULF2, QPCT, SND1, PCBD1, HLA-C, ZNF667, EEF1AKMT1, CEP350, PIK3R1, SPOPL, MIF4GD, SMIM19, SMPD1, GLCCI1, HBP1, TRAPPC13, BTD, TMEM14B, STK35, CMPK2, ICE1, TLE3, SOCS6, ETHE1, SLC44A2, MGARP, KDM6B, MGST3, CNOT4, FTH1, H4C14, ZNF274, STK17B, TBC1D22A, BRD10, PARP3, EAF1, MIER3, THUMPD1, C3orf38, ITPKB, SMARCD3, RDH5, ZNF614, ZNF267, PIKFYVE, RBM39, ETV3, OTUD1, GLB1L, AKR1A1, SPR, VCAN, METTL26, KLHL24, FUCA1, ALDH2, ASL, ABL2, WDR43, SWI5, GSN, RSBN1, USP12, ELOB, ERF, CDKN2AIP, TMEM218, AGA, G6PD, C22orf39, APLP1, CCNT2, GSE1, HSP90B1, RREB1, MAP3K7CL, ARRDC4, TMEM205, COA7, PDIA3, POLR1F, FBXW7, FEM1B, GAS6, ANKRD1, RRN3, ITGB1, POLR2F, TOE1, ALDOC, ZCCHC3, SON, EFHD1, RMND5A, PLAGL2, PPAN, SPARC, COL8A2, FBLN7, RRAS, SHC3, ZNF331, NAA16, TMEM230, GSTM4, GAMT, ADISSP, ECHS1, CAVIN3, RPP38, CWC25, SLC67A1, APOBEC3C, HERC5, PER2, MAPK6, GSTT2B, MVB12A, SNRPN, DCP2, CROT, BRK1, NUDT4B, RBAK, YBX1, TTC3, TP53INP1, OTULIN, MIEF1, GCDH, ID3, DACT1, NMB, ATP6V1B2, SHF, BLOC1S1
Column: ppat.1013856.s010.xlsx-Tabelle1-Symbol

Paper: PMC12818739
